Paper: PMC13657820
Gene lists read by software from the paper's tables and supplementary files (Rummagene). Names were converted to human gene symbols, whatever the organism studied; row order is not kept.

Column: tcr-15-9-706-supplementary.pdf-1-ABHD4
Genes (24): ABCA4 ALDH18A1 ALDH9A1 ALOX15 AOC1 ARG2 ART4 ATP11B CKMT1B CLN3 CPS1 DAO DDAH2 ESYT2 FAH GLUD2 GOT1 MAP1LC3C OAT P4HA2 PLA2G2D SAT2 SLC7A1 SMS

Column: tcr-15-9-706-supplementary.pdf-2-ETNK1
Genes (24): ABCB1 ACY1 ALDH1B1 ALDH4A1 ANXA11 ARG1 ATP11A ATP11C ATP2B4 AZIN2 CKMT1A DDAH1 GATM GLUL GOT2 LAP3 MAOB NAPEPLD PLA2G6 SAT1 SLC27A1 SLC38A4 SLC38A9 TREM2

Column: tcr-15-9-706-supplementary.pdf-3-CKB
Genes (24): ALDH3A2 ALDH7A1 AMD1 ASS1 CEPT1 ESYT1 GAMT GLUD1 NAGS NF1 NOS2 P4HA3 PISD PLA2G15 PLA2G4E PLB1 PLTP PRODH PYCR1 SLC11A1 SLC25A15 SLC39A8 SLC7A6 SLC7A7

Column: tcr-15-9-706-supplementary.pdf-4-SLC25A29
Genes (19): ASL CHKB CKM ETNK2 GABARAP GABARAPL2 GLS MAP1LC3B NAAA ODC1 PCYT2 PLA2G10 PLA2G2A PNPLA8 PYCR2 SLC22A2 SLC25A2 SLC7A2 SLC7A3
